Paper: PMC11618686 (part 4 of 12)
Source: Rummagene, which extracts columns of genes from supplementary tables. Genes are given as human symbols even where the study used another organism, and not in the table's order.

Column: 42003_2024_7289_MOESM4_ESM.xlsx-Fig_2d_1_xls-gene_id; 42003_2024_7289_MOESM4_ESM.xlsx-Fig_8h_xls-gene_id
Genes (1211): AASDHPPT ABCE1 ABHD14B ABHD17A ABRACL ABTB1 ACADM ACAP2 ACIN1 ACP5 ACSL1 ACTG1 ACTR2 ACTR3 ADD1 ADD3 ADPGK ADRM1 ADSS2 AFF3 AHNAK AHSA1 AIDA AIM2 AKAP17A AKAP19 AMBRA1 AMD1 AMPD2 ANAPC16 ANKRD12 ANTKMT ANXA2R ANXA4 ANXA6 APBB1IP APC APEX1 APOBEC3A APOBEC3C APOBEC3G APOL6 AQP9 ARB2A ARF1 ARHGAP15 ARHGAP25 ARHGAP26 ARHGAP4 ARHGAP45 ARHGAP5 ARID4B ARIH2 ARL1 ARL14EP ARL2 ARL6IP1 ARL6IP5 ARLN ARMC9 ARMH1 ARPC3 ARPC4 ARPC5 ARRB2 ASF1A ASNSD1 ATG12 ATG16L2 ATM ATP5F1A ATP5F1C ATP5F1E ATP5MC1 ATP5MC2 ATP5MC3 ATP5ME ATP5MF ATP5MG ATP5MK ATP5PB ATP5PD ATP5PO ATP6V0B ATP6V0E1 ATP6V1G1 BAIAP2L1 BANF1 BANK1 BBX BCAP29 BCAS2 BCAS3 BCL10 BCL2 BCL2L14 BCL3 BCL7C BCLAF1 BEND5 BEST1 BET1 BIRC3 BIRC6 BLK BLOC1S1 BLOC1S2 BLOC1S6 BLTP1 BMX BNIP2 BNIP3L BOD1L1 BRD2 BRK1 BTG1 BTK BTLA BTN2A2 BTN3A1 BTN3A2 BUD23 C12orf57 C14orf119 C21orf91 C5AR1 C9orf72 CACYBP CALM2 CALM3 CALR CAMK1D CAMK2D CAPZA1 CAPZA2 CARD16 CASP1 CASP8AP2 CBX3 CCDC141 CCDC50 CCDC66 CCL5 CCM2 CCND3 CCNG2 CCT2 CCT3 CCT4 CCT5 CCT6A CCT8 CD164 CD180 CD19 CD1C CD24 CD2AP CD37 CD40 CD46 CD48 CD52 CD53 CD69 CD74 CD79A CD79B CD81 CD83 CD84 CD99 CDC16 CDC40 CDC42 CDC42SE2 CDK2AP2 CDKN2D CEBPB CELF1 CEP135 CERT1 CFAP97 CHAMP1 CHCHD1 CHCHD10 CHCHD2 CHCHD3 CHD4 CHML CHMP1B CHMP4B CHORDC1 CHPT1 CHTF8 CHURC1 CIAO2A CIAO2B CIITA CIRBP CKLF CLEC2B CLEC2D CLEC7A CLIC1 CLK4 CLTA CLVS1 CMC2 CMPK1 CMTM2 CNDP2 CNFN CNIH1 CNOT1 CNOT6L CNOT7 CNPY2 CNPY3 COA3 COA4 COA6 COBLL1 COL19A1 COMMD3 COMMD6 COPB1 COPS5 COPS9 COPZ1 CORO1A COX14 COX5A COX6A1 COX6C COX7B COX7C COX8A CPNE3 CRIPT CROCC CRTC3 CSF3R CSKMT CSNK2B CSTB CTBS CTDNEP1 CTDSP2 CTNNBL1 CWC15 CXCL8 CXCR2 CXCR4 CXXC5 CYB561D2 CYB5A CYBB CYBC1 CYSLTR1 CYTIP DAD1 DAPP1 DARS1 DAZAP2 DBI DCAF7 DDIT4 DDT DDX17 DDX3Y DDX46 DDX60 DECR1 DENND2D DERL2 DGKD DHPS DHX36 DHX9 DMAC1 DMAC2L DNAJA1 DNAJB14 DNAJC15 DOCK11 DPY30 DTX3L DUSP1 DUSP2 DYNC1H1 DYNLL1 DYNLRB1 EBAG9 ECHDC1 ECI2 EDF1 EEF1A1 EEF1B2 EEF1E1 EFCAB14 EFCAB3 EFHD2 EHBP1L1 EIF1 EIF1AY EIF1B EIF2S1 EIF3A EIF3E EIF3H EIF3J EIF3K EIF4A2 EIF4B EIF4G2 EIF6 ELF1 ELK4 EMB EMP3 ENSA EPRS1 EPS15 EPSTI1 ERGIC2 ESD ETFA ETS1 EVI2A EVI2B EVL EWSR1 EXOC1 EZH1 EZR FAABTP FAM111A FAM174C FAU FBXL5 FCGR2A FCGR3A FCGRT FCRL1 FCRL2 FCRL3 FGFR1OP2 FGL2 FIP1L1 FIS1 FKBP1A FKBP2 FMR1 FNBP4 FOS FOXO1 FOXP1 FPR1 FRG1 FRYL FTH1 FUBP1 FUS FYRD1 G0S2 G3BP1 G3BP2 GABARAPL2 GAPT GAREM1 GBP1 GBP4 GBP5 GCDH GDI1 GDI2 GEMIN7 GLIPR1 GLOD4 GLUL GNAI2 GNAS GNB4 GNG5 GOLGA4 GOLGA8A GOLGB1 GPATCH11 GPI GPR174 GPR183 GPX1 GRHPR GRN GSTK1 GSTO1 GTF2A2 GTF2H5 H1-10 H1-2 H1-3 H1-4 H2AC20 H2AC6 H2AZ1 H2AZ2 H3-3A H3-3B H3-5 H4C3 HACD4 HAUS1 HAX1 HBA2 HBB HERPUD1 HIGD1A HIGD2A HINT2 HLA-A HLA-DMA HLA-DOA HLA-DOB HLA-DPA1 HLA-DPB1 HLA-DQA1 HLA-DQA2 HLA-DRA HLA-DRB5 HLA-E HNRNPA0 HNRNPA1 HNRNPA1L3 HNRNPA2B1 HNRNPA3 HNRNPAB HNRNPD HNRNPF HOOK2 HPF1 HSD17B11 HSD17B4 HSP90AA1 HSPA8 HSPE1 HSPH1 HVCN1 IARS2 ICAM2 ICE2 ID3 IDH3B IDS IER2 IFI16 IFI35 IFI44L IFIT2 IFIT3 IFITM2 IFITM3 IFNAR1 IFT57 IKZF3 IL16 IL1R2 IL2RG ILK ILRUN IMP4 IMPDH2 IQGAP1 IQSEC1 IRAK4 IRF1 IRF2 IRF8 IRS2 ISG20L2 ITGAE ITGAX ITGB1 ITGB7 ITM2B JAGN1 JAK2 JCHAIN JPT1 JTB JUN JUNB JUND KARS1 KDM5B KDM6B KIAA0040 KLF10 KLF6 KMT2A KMT2C KMT5B KRCC1 KRIT1 KRT10 LAMTOR1 LAPTM5 LARS1 LAT2 LBH LDHB LENG8 LIMD2 LIMK2 LNPEP LRIF1 LRP10 LRRK2 LSM10 LSM2 LSM4 LSM5 LSM6 LSM7 LSM8 LSP1 LST1 LTAP1 LUC7L3 LY86 LYN LYSMD2 LYZ MACF1 MACROH2A1 MALT1 MAMDC2 MAN1A2 MAP1LC3B2 MAP2K2 MAP4K1 MARCHF1 MARCHF7 MARK3 MAT2B MBNL1 MBNL3 MBOAT7 MCUB MDH1 MDN1 MECOM MED1 MED11 MEF2D METTL23 METTL8 MGME1 MGST3 MIA2 MIA3 MICOS10 MICOS13 MIDN MIF MITD1 MKNK2 MLF2 MMP25 MOB1A MORC3 MPEG1 MRFAP1 MRFAP1L1 MRPL18 MRPL20 MRPL34 MRPL42 MRPL43 MRPL51 MRPL52 MRPS18C MRPS5 MRPS6 MS4A1 MSL3 MT-ATP6 MT-ATP8 MT-CO1 MT-CO2 MT-CO3 MT-CYB MT-ND3 MT-ND4 MT-ND4L MT-ND6 MT2A MTCH2 MTIF3 MTLN MTPN MTREX MTRFR MXD1 MYC MYCBP2 MYL12A MYL12B MYO1F N4BP2L2 NAA10 NACA NAMPT NAP1L1 NAPA NAPEPLD NARS1 NASP NBEAL1 NCBP2 NCBP2AS2 NCF1 NCKAP1L NCOA3 NCOR2 NDUFA1 NDUFA11 NDUFA13 NDUFA8 NDUFA9 NDUFAB1 NDUFAF3 NDUFB1 NDUFB3 NDUFB4 NDUFB5 NDUFB6 NDUFB8 NDUFC2 NDUFS4 NDUFS6 NEDD8 NELFCD NEMF NFKBIA NFKBIZ NIBAN1 NIBAN3 NIFK NIN NINJ1 NKG7 NMI NOC3L NOL7 NOL8 NOP53 NOP56 NOP58 NR1H2 NSA2 NSD3 NSMCE3 NT5C3A NUB1 NUDT21 NUP42 NUP62 OARD1 OAS1 OAS2 OAZ1 OGA OGFRL1 OGT OOEP ORMDL2 OSGEP OST4 OSTC OTUD1 P2RX5 PA2G4 PABPC3 PALM2AKAP2 PARK7 PARP1 PARP14 PARP9 PCBP2 PCIF1 PCM1 PCMTD1 PDCD10 PDCD6 PDCD6IP PDE4B PDHB PELI1 PET100 PFDN6 PFN1 PHAX PHF20 PHF6 PHIP PIGBOS1 PIK3AP1 PIK3IP1 PIKFYVE PITPNB PKM PLAAT4 PLAC8 PLAUR PLEK PLEKHA2 PLEKHA7 PLEKHF2 PLEKHG1 PLP2 PLSCR1 PMAIP1 PNRC2 POLR1F POLR2B POLR2G POLR2L POLR3K PPIA PPIP5K2 PPM1K PPP1CB PPP1CC PPP1R10 PPP1R15A PPP1R18 PPP1R2 PPP2CA PPP3CC PRDX1 PRDX2 PRDX3 PRKACB PRKAR1A PRKDC PRMT2 PRPF3 PRR13 PRRC2B PRRC2C PSENEN PSMA1 PSMA2 PSMA4 PSMA5 PSMB2 PSMB3 PSMB8 PSMB9 PSMC6 PSMD8 PSME3IP1 PSMG2 PTBP3 PTCD3 PTGES3 PTMA PTP4A1 PTP4A2 PTPN18 PTPN22 PTPN6 PTPRC PTPRE PUF60 PXK PYCR2 QARS1 QRSL1 R3HDM4 RAB30 RAB5C RAB5IF RAC2 RACK1 RALGPS2 RAN RANBP2 RAP1A RAP1B RARA RASAL2 RASGRP2 RB1 RBFOX2 RBIS RBM25 RBM3 RBM38 RBM6 RBM8A RBX1 RDH11 RECQL REEP5 RESF1 REX1BD RFX5 RGS2 RHBDF2 RIF1 RIGI RIN3 RINL RIPOR2 RLF RLIM RNASE6 RNASEH2B RNASEH2C RNASET2 RNF149 RNF166 RNF181 RNF213 RNF44 RNF7 RNGTT RNH1 RNPS1 RO60 RPAP3 RPF1 RPL10 RPL10A RPL11 RPL12 RPL13 RPL13A RPL14 RPL15 RPL18 RPL18A RPL19 RPL21 RPL22 RPL22L1 RPL23 RPL24 RPL26 RPL27 RPL27A RPL28 RPL29 RPL3 RPL30 RPL34 RPL35 RPL35A RPL37 RPL37A RPL38 RPL4 RPL41 RPL5 RPL6 RPL7 RPL7A RPL7L1 RPL8 RPL9 RPLP0 RPLP1 RPLP2 RPN2 RPS10 RPS11 RPS12 RPS13 RPS15A RPS16 RPS17 RPS18 RPS19 RPS20 RPS21 RPS23 RPS24 RPS25 RPS26 RPS27A RPS27L RPS28 RPS29 RPS3 RPS3A RPS4Y1 RPS5 RPS6 RPS7 RPS8 RPS9 RPSA RSL24D1 RTF2 RTRAF RUBCNL S100A10 S100A11 S1PR4 SACM1L SAMD9 SAMD9L SAMHD1 SARAF SARS1 SAT1 SBDS SCAF11 SCAF8 SCAND1 SCIMP SCLT1 SCP2 SDHA SDHAF2 SDHAF3 SDHD SEC11A SEC31A SEC61B SELENOF SELENOH SELENOW SELL SEM1 SEMA4B SEPHS2 SEPTIN1 SEPTIN6 SEPTIN7 SEPTIN9 SERBP1 SERINC3 SERP1 SERPINA1 SET SETX SF3B2 SF3B4 SFT2D2 SH3BGRL SH3KBP1 SHFL SIKE1 SIT1 SLAMF1 SLAMF6 SLC11A1 SLC25A3 SLC25A37 SLC2A3 SLC35F1 SLC38A1 SLC44A2 SLIRP SMAP2 SMARCB1 SMARCC2 SMC1A SMC6 SMG1 SMIM15 SMIM26 SMIM30 SMIM7 SMU1 SNAPIN SNRNP27 SNRPA SNRPD3 SNRPE SNRPF SNRPN SNX5 SOCS4 SOD1 SOD2 SP100 SP140 SPCS2 SPIB SPINT2 SPPL2A SPTBN1 SQSTM1 SRGN SRRT SRSF1 SRSF2 SRSF3 SRSF6 SRSF8 SSB SSBP1 SSR1 SSR2 SSR3 SSR4 ST6GAL1 STAT1 STAT2 STIM2 STIP1 STUB1 STX16 STX7 SUCLG1 SUGP2 SUMO2 SUPT16H SUPT4H1 SVIP SWAP70 SYNCRIP SYNRG SYPL1 TAF15 TAF9 TAGAP TAP1 TAP2 TARS1 TASOR TAX1BP1 TBC1D10C TCEA1 TCF25 TCL1A TDG TENT2 TES TEX14 TGFB1 THAP5 THEMIS2 THOC2 THOC7 TIA1 TIAL1 TIFA TIMM10 TIMM9 TIMMDC1 TKT TLE5 TLR10 TMA16 TMBIM4 TMCO1 TMED10 TMED2 TMEM106B TMEM107 TMEM131 TMEM14B TMEM14C TMEM156 TMEM160 TMEM170A TMEM205 TMEM256 TMEM60 TMPO TMSB10 TMSB4X TMT1A TNFAIP8 TNFSF10 TNIP1 TOB2 TOMM20 TOP2B TPD52 TPI1 TPP1 TPRKB TPT1 TRA2A TRAF3IP3 TRAF5 TRAFD1 TRAM1 TRANK1 TRAPPC1 TRAPPC6A TREM1 TRIM22 TRIM38 TRIM56 TRIM69 TRIP12 TRMT112 TRMT13 TRPM7 TSC22D3 TSLIG2 TSNAX TSPYL2 TSR2 TSTD1 TTC3 TTN TUBA1A TUBA4A TUBB TUFM TUT4 TUT7 TWF2 TXNDC12 TXNDC17 TXNDC9 TXNIP TXNRD1 TYMP TYROBP UBA52 UBA6 UBALD2 UBC UBE2D3 UBE2L6 UBE2V2 UBE3A UBE3C UBL5 UBLCP1 UBR5 UGP2 UHMK1 UNC119 UQCR10 UQCR11 UQCRB UQCRH UQCRHL URI1 USO1 USP34 UTP6 UXT VAMP2 VAMP5 VAMP8 VBP1 VCAN VEZF1 VMA21 VNN2 VPREB3 VPS13C VPS35 VPS36 VPS37B VPS41 VSIR VTI1B WAPL WARS1 WASHC4 WDR11 WDR43 WDR83OS WSB1 XAF1 XIAP XPO1 XPO6 XRCC5 XRCC6 XRN1 XRN2 YWHAH YWHAZ ZBTB38 ZCCHC10 ZDHHC18 ZFAND6 ZFP36 ZFP36L2 ZKSCAN1 ZMAT2 ZMYM4 ZNF106 ZNF146 ZNF217 ZNF22 ZNF480 ZNF506 ZNF581 ZNF652 ZNF655 ZNF706 ZNF770 ZNF90 ZNF92 ZNRD2 ZRANB2 ZYX

Column: 42003_2024_7289_MOESM4_ESM.xlsx-Fig_2d_2_xls-gene_id
Genes (818): ABRACL ACP5 ACTB ACTG1 ACTR3 AKAP17A AKAP19 ALOX5AP AMBRA1 AMD1 AMPD2 ANXA2 ANXA6 APEX1 APOBEC3C APOBEC3G ARB2A ARF6 ARHGAP26 ARHGAP4 ARHGAP45 ARIH2 ARL4C ARL6IP1 ARLN ARMC9 ARMH1 ARPC1B ARPC2 ARPC3 ARPC4 ARPC5 ARRDC1 ASNSD1 ASXL1 ATP5F1C ATP5F1E ATP5MC2 ATP5MF ATP5MG ATP5PB ATP5PD ATP5PO ATP6V0E1 ATP6V1G1 BACH1 BACH2 BAIAP2L1 BANF1 BCAS3 BCL2 BCL2L14 BEST1 BIRC3 BLCAP BLOC1S1 BLOC1S2 BLOC1S6 BMX BRD2 BRD4 BRK1 BTG1 BTN2A2 BTN3A2 BUB3 C19orf53 C9orf72 CALHM6 CALM2 CALR CARD16 CBX3 CCDC90B CCL5 CCS CCT3 CCT4 CCT5 CCT6A CD180 CD22 CD24 CD37 CD3D CD40 CD48 CD52 CD53 CD63 CD74 CD79A CD79B CD81 CDC42SE2 CDK12 CDV3 CEBPB CEP350 CHCHD3 CHD4 CHMP1A CHMP1B CHORDC1 CHPT1 CHTF8 CHURC1 CIAO2A CIAO2B CIRBP CKLF CLIC1 CLK4 CLVS1 CMTM2 CNOT1 COA3 COL19A1 COMMD6 COPB1 COPE COPS5 COPS9 COPZ1 CORO1A COX14 COX6A1 COX6C COX7B COX7C COX8A CROCC CRTC3 CSF2RB CSF3R CSNK1G2 CSNK2B CST7 CSTA CSTB CTBS CTDNEP1 CTDSP2 CTSB CTSD CXCR1 CYB561A3 CYB5A CYBB CYBC1 DAD1 DARS1 DAZAP2 DBI DCTPP1 DDIT4 DDT DDX21 DECR1 DGKD DHPS DNAJA1 DNAJC19 DPY30 DUSP1 DUSP2 DUSP6 DYNC1H1 DYNC1I2 DYNLL1 DYNLRB1 EAF2 EBAG9 ECHS1 EDF1 EEF1B2 EFCAB3 EFHD2 EHBP1L1 EIF1 EIF1B EIF3A EIF3E EIF3K EIF5A EIF6 ELF2 ELOB ELOC EMP3 EP400 EPRS1 ESD EVI2A EVI2B EZR FAM111A FAM174C FAU FCER1G FCGR2A FCGR3B FCN1 FCRL2 FDFT1 FGFR1OP2 FIP1L1 FIS1 FKBP1A FKBP2 FNBP1 FNBP4 FNTA FOS FOSB FRG1 FTL FYTTD1 G0S2 GABARAPL2 GAPDH GAPT GAREM1 GCA GCDH GDI2 GLIPR1 GLOD4 GLUL GNAI2 GNAS GNB1 GNG5 GNLY GOLGA4 GOLGB1 GPBP1 GPR18 GPX1 GSTO1 GSTP1 GTF2H5 GUSB GZMB H1-10 H1-2 H1-3 H1-4 H2AC6 H2AZ1 H2AZ2 H2BC12 H3-3A H3-3B H3-5 H4C3 HAX1 HBP1 HCLS1 HCST HDDC2 HEBP2 HERPUD1 HIGD2A HINT2 HLA-A HLA-DMA HLA-DOA HLA-DPA1 HLA-DQA1 HLA-DQA2 HLA-DRA HLA-DRB5 HLA-E HMGN2 HNRNPA1 HNRNPA1L3 HNRNPA2B1 HNRNPA3 HNRNPD HNRNPF HNRNPH3 HOOK2 HPS1 HSD17B11 HSP90AA1 HSPA1A HSPA4 HSPA8 HSPE1 HSPH1 HVCN1 ICAM2 ID3 IDS IER2 IFI16 IFI35 IFITM1 IL1R2 IL2RG ILK ING4 IRAG2 IRS2 ITM2C JPT1 JTB JUN JUNB JUND KARS1 KDM5B KIAA0040 KLF10 KLF2 KLF6 KMT2A KMT2C LAIR1 LAMTOR2 LAMTOR4 LAPTM5 LARS1 LAT2 LBH LDHB LGALS1 LIMD2 LIMK2 LRIF1 LSM10 LSM2 LSM5 LSM6 LTAP1 LUC7L3 LY86 LY9 LYN LYZ MACROD2 MACROH2A1 MAGOH MAMDC2 MAP1LC3B2 MAP2K2 MAP3K8 MARCHF1 MARCHF7 MAT2B MDH1 MECOM MED25 MEF2D METTL8 MICOS10 MICOS13 MIDN MIEN1 MIF MITD1 MKRN1 MME MNDA MPEG1 MPLKIP MRFAP1 MRPL16 MRPL18 MRPL20 MRPL21 MRPL3 MRPL34 MRPL42 MRPL43 MRPL51 MRPL52 MRPS18B MRPS18C MRPS31 MRPS5 MSL3 MT-ATP6 MT-ATP8 MT-CYB MT-ND3 MT-ND4 MT-ND4L MT-ND5 MTIF3 MTLN MTPN MUS81 MYL12A MYL12B MYL6 MZB1 NAA10 NAA38 NACA NAMPT NAPA NAPEPLD NARS1 NASP NBEAL1 NBN NCBP2AS2 NCKAP1L NCOA4 NCOR2 NDUFA1 NDUFA11 NDUFA13 NDUFAB1 NDUFAF3 NDUFAF8 NDUFB1 NDUFB2 NDUFB3 NDUFB4 NDUFB5 NDUFB6 NDUFB8 NDUFC2 NDUFS6 NEDD8 NFKBIA NIBAN1 NIBAN3 NKG7 NOL8 NOP10 NOP53 NOP56 NOSIP NRBF2 NSMCE1 NSMCE3 NT5C NUMA1 NUP214 OAZ1 OGA OOEP OST4 OSTC P2RX5 PA2G4 PABPC3 PAF1 PALM2AKAP2 PARK7 PCMT1 PDCD10 PDCD6 PDE4B PDLIM2 PELI1 PET100 PFDN5 PFDN6 PGD PICALM PIK3AP1 PIM2 PLAAT4 PLAC8 PLAUR PLCL2 PLEKHA2 PLEKHA7 PLEKHF2 PLEKHG1 PLEKHJ1 PLPP5 PNRC1 POLR1F POLR2B POLR2G POLR2J POLR2L POLR3K PPIA PPP1R10 PPP1R14A PPP1R15A PPP1R18 PPP2CA PQBP1 PRDM2 PRDX1 PRDX2 PRDX3 PRKAR1A PRMT1 PRNP PRR13 PSENEN PSMA1 PSMA2 PSMA4 PSMA7 PSMB3 PSMB6 PSMB8 PSMB9 PSMC4 PSMC6 PSME1 PSME3IP1 PSMF1 PTEN PTGS2 PTMA PTP4A1 PTP4A2 PTPN18 PTPN6 PYCARD QARS1 QRSL1 RAB11A RAB21 RAB27A RAB30 RAB31 RAB5C RAB5IF RAC2 RACK1 RAD17 RALA RAN RAP1A RASAL2 RB1 RBFOX2 RBIS RBM25 RBM3 RBM38 RBM6 RBX1 REEP5 RESF1 RHBDF2 RHOG RIN3 RINL RLF RLIM RNASE6 RNASET2 RNF141 RNF145 RNF149 RNF166 RNF181 RNF7 RPAP3 RPF1 RPL10 RPL11 RPL12 RPL13 RPL13A RPL14 RPL18A RPL19 RPL21 RPL22 RPL22L1 RPL23 RPL23A RPL24 RPL26 RPL27 RPL27A RPL28 RPL3 RPL30 RPL34 RPL35 RPL35A RPL36 RPL36A RPL37 RPL37A RPL38 RPL41 RPL5 RPL6 RPL7 RPL7A RPL8 RPL9 RPLP0 RPLP2 RPS10 RPS11 RPS12 RPS13 RPS15A RPS16 RPS17 RPS18 RPS20 RPS21 RPS23 RPS25 RPS26 RPS27A RPS27L RPS28 RPS29 RPS3 RPS3A RPS4Y1 RPS5 RPS7 RPS8 RPSA RPSA2 RPUSD3 RTF2 RTRAF RUBCNL RUNX3 S100A10 S100A11 S100A4 S100A6 S100A8 S100A9 S1PR4 SAMD9 SARS1 SAT1 SBDS SCLT1 SDHA SDHAF3 SDHD SEC11A SEC13 SEC61B SELENOF SELENOH SELENOW SELL SELPLG SEM1 SEPTIN1 SEPTIN6 SEPTIN7 SEPTIN9 SERP1 SET SF3B1 SH3BP5 SH3KBP1 SHFL SHMT2 SIK3 SIRAL2 SIT1 SIVA1 SKP1 SLC25A3 SLC2A3 SLC2A6 SLC35F1 SLC50A1 SMAP2 SMIM26 SMIM7 SNRNP27 SNRPC SNRPD2 SNRPD3 SNRPG SNRPN SNX5 SNX6 SOD1 SOD2 SON SPAG7 SPCS2 SPIB SPINT2 SRI SRSF1 SRSF11 SRSF6 SRSF7 SSB SSBP1 SSH2 SSR2 SSR4 ST3GAL5 STAG1 STARD7 STK17B STX7 SUCLG1 SUMO2 SUPT4H1 SUPT5H SYNCRIP TAF15 TAGLN2 TALDO1 TAP2 TBCB TCEA1 TCF25 TCF4 TCL1A TDG TECPR1 TEX14 THOC2 THOC7 TIA1 TIMM10 TIMM13 TIMM17B TIMM8B TLE5 TLR10 TMBIM4 TMCO1 TMED4 TMEM134 TMEM14B TMEM156 TMEM205 TMEM256 TMEM60 TMOD3 TMPO TMSB10 TMSB4X TNFAIP8 TNFSF10 TPD52 TPM4 TPP1 TPRKB TPT1 TRAPPC1 TREM1 TRIP12 TRMT1 TRMT10C TRMT112 TSC22D3 TSPAN3 TSPO TSPYL2 TSTD1 TTN TUBA1B TUBB TUT4 TUT7 TWF2 TXN TXNIP TXNRD1 TYMP TYROBP UBA52 UBALD2 UBE2L6 UBE3C UBL5 UBLCP1 UFC1 UNC119 UQCR10 UQCR11 UQCRB UQCRH UQCRHL USP15 USP33 UTP6 UXT VAMP2 VAMP5 VAMP8 VAV1 VDAC1 VIM VPREB3 VPS28 VPS37B WAPL WDFY4 WDR1 WDR83OS ZBTB20 ZDHHC12 ZFP36L2 ZMYM4 ZNF106 ZNF217 ZNF581 ZNF652 ZNF655 ZNF706 ZNF90 ZNHIT1

Column: 42003_2024_7289_MOESM4_ESM.xlsx-Fig_2d_3_xls-gene_id
Genes (742): ABTB1 ACADM ACAP2 ACSL1 ACSL4 ACTB ACTN1 ACTR2 ACTR3 ADAM8 ADAR ADD1 ADD3 ADGRE5 AFTPH AHNAK AIF1 AIM2 AIMP1 AKAP13 ALOX5AP ANKRD44 ANP32E ANXA1 ANXA2R AP3B1 API5 APOL6 APPL1 AQP9 ARHGAP5 ARHGAP9 ARHGDIB ARHGEF1 ARHGEF3 ARL14EP ARL4C ARL6IP5 ARPC1B ARPC5 ARPP19 ARRB2 ARRDC1 ATM ATP2B1 ATP5F1A ATP5F1D ATP6AP1 ATP6V0B ATRX BACH2 BANK1 BAZ2A BBX BCL2 BCLAF1 BEST1 BIRC3 BIRC6 BLCAP BLTP1 BMP2K BNIP2 BPTF BSG BTAF1 BTK BTLA BTN3A2 C5AR1 CALCOCO2 CALHM6 CALM2 CALR CAMK2D CAMLG CANX CAPZA1 CCDC50 CCL5 CCND3 CD14 CD164 CD180 CD3D CD47 CD48 CD69 CD74 CD79A CD83 CDC42 CDC42SE2 CDK12 CDV3 CEBPB CEBPD CEBPZOS CELF1 CENPX CEP350 CGGBP1 CHCHD10 CHD1 CHML CIRBP CKLF CLINT1 CMTM2 CNOT6L CNTRL COBLL1 CORO1A COX5A CPNE3 CPPED1 CRIPT CRYBG1 CSDE1 CSF2RB CSF3R CSKMT CSNK1G3 CSRNP1 CST3 CST7 CSTA CTCF CTSD CXCL8 CXCR1 CXCR2 CXCR4 CYBB CYLD DAPP1 DAZAP2 DCTN1 DDIT3 DDX17 DDX18 DDX3Y DDX6 DDX60 DDX60L DECR1 DENND4A DERL1 DHX9 DMTF1 DMXL1 DNAJB1 DNAJB14 DNAJC10 DNAJC21 DOCK10 DOCK11 DOK3 DPP7 DTX3L DUSP1 DYRK2 EBPL ECHS1 EEF1B2 EEF2 EFCAB14 EID1 EIF1 EIF2AK2 EIF2S3 EIF3H EIF3J EIF4A2 EIF4B EIF4EBP1 EIF4G2 ELK4 ELOB EMB EMP3 ENTPD4 EPB41 EPRS1 EPSTI1 ERAP2 ETNK1 ETS1 EVI2B EXOC5 EZR FAM107B FCER1G FCGR2A FCGR2B FCGR3A FCGR3B FCGRT FCN1 FCRL3 FGFR1OP2 FLII FLOT1 FLOT2 FNBP1 FOS FOSB FPR1 FRYL FTH1 FTL FUBP1 G0S2 G3BP1 GALNT1 GAPDH GAPT GBP1 GBP2 GBP4 GBP5 GCA GLIPR2 GLS GLUD1 GLUL GMFG GNB4 GNG7 GNLY GPATCH11 GPBP1 GPR174 GPSM3 GRIPAP1 GRSF1 GSAP GSPT1 GSTP1 GTF2I GTPBP4 GUSB GZMB H1-2 H1-3 H1-4 H3-3A H3-3B H4C3 HCK HDAC9 HEBP2 HECA HECTD1 HLA-C HLA-DQB2 HLA-DRB1 HLA-DRB5 HNRNPA1L3 HNRNPA2B1 HNRNPA3 HNRNPF HNRNPH1 HNRNPM HNRNPR HSP90AA1 HSP90AB1 HSPA1A HUWE1 ICAM3 ICE1 IER2 IER3 IFI16 IFI44 IFI44L IFIT2 IFIT3 IFITM1 IFITM2 IFITM3 IFNAR1 IFRD1 IGSF6 IKZF3 IL17RA IL4R ILF3 IMPDH2 IRF1 ITGA4 ITGB1 ITGB2 ITM2B ITM2C JAK2 JAML JMJD1C JUN JUNB JUND KAT6A KDM5A KIAA0232 KIF20B KIF2A KLF13 KLF6 KMO KMT2A KRR1 KTN1 LAMTOR4 LAPTM5 LBR LILRA2 LILRB2 LILRB3 LIMD2 LITAF LNPEP LRP10 LRPAP1 LRRC25 LRRK2 LSP1 LST1 LTAP1 LUC7L3 LYN MACF1 MACROD2 MAGT1 MALT1 MAP3K1 MAP4 MAPKAP1 MAT2B MBNL1 MBNL3 MBOAT7 MBTPS1 MCL1 MCM3 MDN1 MED1 MED25 MEF2A MIA3 MIF MIS18BP1 MME MMP25 MNDA MOB1A MRPS6 MS4A1 MT-ATP8 MT-CO1 MT-CO2 MT-CO3 MT-CYB MT-ND3 MT-ND6 MT2A MTDH MTPN MUS81 MX1 MXD1 MYADM MYCBP2 MYO1F N4BP2L2 NAMPT NAP1L1 NASP NBN NCF1 NCF2 NCF4 NCOA3 NDUFA13 NDUFB8 NEDD8 NFKBIA NFKBIZ NHERF1 NIBAN1 NIFK NIN NINJ1 NKG7 NKTR NOC3L NOP53 NOSIP NPM1 NT5C3A NUB1 NUDT3 OAS2 OGT OSBPL8 P2RY10 P2RY13 PAF1 PARN PARP1 PARP14 PARP15 PARP9 PCBP2 PCDH9 PCGF5 PCIF1 PCM1 PDCD2 PDCD4 PDCD6IP PDS5A PET100 PFN1 PGD PHC3 PHF11 PHF3 PHF6 PIAS1 PICALM PIKFYVE PILRA PIN1 PIP4K2A PLAAT4 PLAC8 PLEK PLEKHA2 PLEKHO1 PMPCB PNN PNRC1 PNRC2 POLK POLR2J PPDPF PPM1K PPP1CB PPP1CC PPP1R15A PPP2R5E PPP3CA PPP6R3 PRDM2 PRKACB PRKD3 PRKDC PRPF3 PRPF40A PRPF8 PRR13 PRRC2B PRRC2C PSAP PSMA5 PSMA7 PSME1 PTBP3 PTGES3 PTGS2 PTMA PTP4A1 PTP4A2 PTPN1 PTPN22 PTPRC PYGL R3HDM2 RAB30 RABAC1 RALGPS2 RAN RANBP2 RAP1B RARA RASGRP1 RASGRP3 RB1 RBBP4 RBBP6 RBM26 RBM8A RDH11 RECQL REL RESF1 RGS2 RHOG RIGI RIOK3 RIPOR2 RNASEH2B RNASET2 RNF213 RNF44 RPL10 RPL10A RPL18A RPL19 RPL23 RPL23A RPL24 RPL27 RPL29 RPL3 RPL30 RPL35A RPL37 RPL37A RPL38 RPL4 RPL41 RPL5 RPL6 RPLP0 RPLP1 RPS11 RPS12 RPS13 RPS20 RPS21 RPS23 RPS24 RPS27A RPS3 RPS4X RPS4Y1 RPS5 RPS6 RPS7 RPS8 RPS9 RPSA RPSA2 RSL1D1 S100A11 S100A12 S100A4 S100A6 S100A8 S100A9 SAFB SAMD9 SAMD9L SAMHD1 SAT1 SAV1 SCAF11 SCIMP SCP2 SEC13 SECISBP2L SELENOF SELENOH SELPLG SERBP1 SERF2 SERPINA1 SET SETX SF3B1 SFT2D2 SGK1 SH3BGRL SH3BGRL3 SH3KBP1 SHKBP1 SKIC3 SLAMF6 SLC11A1 SLC25A3 SLC25A5 SLC2A6 SLC38A1 SLU7 SMARCA5 SMARCC1 SMARCC2 SMC6 SMCHD1 SMG1 SMNDC1 SMU1 SNX6 SOS1 SP140 SPCS3 SPI1 SPPL2A SPTBN1 SRGN SRRM2 SRSF3 SSR1 ST3GAL5 ST6GAL1 STAG2 STARD7 STAT1 STAT2 STK4 STRBP STX7 STXBP2 SUZ12 SWAP70 SYNCRIP SYNE2 SYNRG TAF15 TAF1D TAGLN2 TANK TAOK3 TARS1 TBC1D15 TBC1D5 TBC1D9 TBCB TBK1 TCF4 TECPR1 TES TGOLN2 THEMIS2 THOC2 TIA1 TKT TLE3 TLN1 TLR10 TMA7 TMBIM4 TMED5 TMEM123 TMEM131 TMEM154 TMF1 TMOD3 TMSB10 TMT1A TMX3 TNFAIP3 TNFAIP8 TNFRSF13C TNPO1 TNRC6B TOMM70 TOP2B TPR TPT1 TRAM1 TRANK1 TRAPPC10 TREM1 TRIM22 TRIM38 TRIM69 TRMT13 TRPM7 TRRAP TSC22D3 TSPYL2 TTC14 TTC3 TTN TUBA1A TULP4 TUT4 TXNIP TYROBP UBA2 UBA52 UBA6 UBC UBE2G2 UBE3A UBXN7 UFL1 UFM1 UHMK1 UQCR11 USP24 USP28 USP34 UTRN VCPIP1 VNN2 VPREB3 VPS13A VPS13C VPS35 VPS36 VRK1 VRK2 VSIR WAC WAPL WARS1 WASHC4 WBP2 WDFY4 WDR11 WNK1 WSB1 XAF1 XPO6 XRCC5 XRCC6 XRN1 XRN2 YBX1 YWHAZ ZBED5 ZBTB20 ZBTB44 ZC3H18 ZC3H7A ZC3HAV1 ZDHHC21 ZFAND6 ZFP36 ZFP36L1 ZNF146 ZNF22 ZNF24 ZNF267 ZNF638 ZNF644 ZNF770 ZRANB2 ZYX

Column: 42003_2024_7289_MOESM4_ESM.xlsx-Fig_2e_1_xls-gene_id
Genes (1529): AASDHPPT ABHD14B ABHD17A ABRACL ABTB1 ACAA1 ACSL4 ACTB ACTG1 ACTR2 ACTR3 ADA2 ADAM8 ADAR ADD3 ADGRE3 ADIPOR1 ADISSP ADM ADSS2 AFTPH AHNAK AHR AIM2 AKAP13 AKAP17A AKAP19 AKAP9 AKT1 ALDH2 ALOX5 ALOX5AP AMBRA1 AMD1 AMMECR1 AMPD2 ANKLE2 ANKRD12 ANKRD13D ANKRD22 ANKRD49 ANTKMT ANXA1 ANXA11 ANXA5 AP1M1 AP1S2 AP2M1 AP3S1 AP5B1 APAF1 APBB1IP APC APOBEC3A APOBEC3C APOBEC3G APOL1 APOL2 APOL3 APOL4 APOL6 ARB2A ARCN1 ARF1 ARF3 ARF5 ARF6 ARGLU1 ARHGAP15 ARHGAP4 ARHGAP45 ARHGDIA ARHGDIB ARL11 ARL2 ARL4A ARL4C ARL6IP1 ARL8A ARLN ARMC9 ARMH1 ARPC1A ARPC3 ARPC4 ARPC5L ARRB2 ARRDC1 ARRDC2 ASAH1 ASCC2 ASL ASNSD1 ATF4 ATF7 ATG16L2 ATG7 ATM ATOX1 ATP5F1E ATP5MC3 ATP5ME ATP5MF ATP5MG ATP5PD ATP5PO ATP6V0B ATP6V0E1 ATP6V1A ATP6V1B2 ATP6V1D ATP6V1E1 ATRX ATXN2L AURKAIP1 B4GALT5 BABAM1 BACH1 BAIAP2L1 BASP1 BAX BAZ1A BCAP29 BCAP31 BCAS3 BCL2L14 BCL3 BCL7C BEND6 BEST1 BHLHE40 BLOC1S1 BLOC1S6 BLTP1 BLTP3B BLVRB BMX BNIP2 BORCS7 BORCS8 BPTF BRD2 BRD4 BRI3 BRI3BP BRK1 BSG BST2 BTF3L4 BTG1 BTN3A1 BTN3A2 C11orf58 C14orf119 C19orf53 C1GALT1 C1QBP C3AR1 C5AR1 C9orf72 C9orf78 CA5B CALHM6 CALM2 CALR CAMK1 CAMLG CAPZA1 CAPZB CARD19 CARD6 CARS1 CASP1 CASP8AP2 CBR1 CBX4 CCDC124 CCDC59 CCDC85B CCDC88A CCDC88C CCL3L1 CCL3L3 CCL5 CCM2 CCPG1 CCR1 CCR2 CCT5 CD14 CD163 CD180 CD2AP CD302 CD38 CD48 CD52 CD53 CD58 CD63 CD68 CD74 CD79B CD81 CD83 CD84 CD93 CD99 CDC37 CDC42 CDC42EP2 CDC42EP3 CDK2AP1 CDKN1A CDKN1C CDKN2D CEBPB CEBPD CEMIP2 CEP85L CERT1 CES2 CFP CGAS CHCHD1 CHCHD2 CHCHD3 CHCHD7 CHD4 CHMP1A CHMP1B CHMP5 CHORDC1 CHST15 CHTF8 CHURC1 CIAO2A CIAO2B CIRBP CITED4 CKAP2 CKLF CLASRP CLDND1 CLEC12A CLEC2D CLN5 CLTA CLTC CLVS1 CMC2 CMTM3 CNDP2 CNOT1 CNPY2 CNTRL COA3 COA6 COA8 COMMD3 COMMD6 COMMD7 COP1 COPB1 COPB2 COPE COPS5 COPS6 COPS9 COPZ1 CORO1A CORO7 COTL1 COX14 COX15 COX17 COX5A COX6A1 COX7B COX7C COX8A CPSF2 CPVL CREB1 CRIPT CRLS1 CROCC CRTAP CRTC3 CRYBG1 CRYBG3 CRYZL1 CSF3R CSKMT CSNK1A1 CSNK2B CSRNP1 CST3 CSTA CSTB CTBP1 CTBS CTDNEP1 CTNND1 CTSD CUL1 CX3CR1 CXCL10 CXCL16 CXCL8 CYB561D2 CYBB CYBC1 CYC1 CYCS CYP1B1 CYRIA CZIB DAD1 DAPP1 DARS1 DAZAP2 DBI DCAF11 DCAF12 DCAF7 DCTN1 DDA1 DDIT3 DDIT4 DDT DDX17 DDX21 DDX23 DDX39B DDX3Y DDX46 DDX5 DDX60 DDX60L DECR1 DEDD2 DELE1 DENND10 DGCR6L DHPS DHRS4L2 DHRS7 DHX36 DHX9 DICER1 DIPK2A DMAC2L DMXL2 DNAAF9 DNAJA1 DNAJB6 DNAJC13 DNAJC15 DNM2 DOCK8 DOK2 DOP1B DPP7 DPY30 DPYSL2 DRAP1 DSE DTWD1 DTX3L DUSP1 DUSP2 DUSP6 DYNC1H1 DYNLL1 DYNLRB1 DYNLT1 ECHDC1 EDEM3 EDF1 EEA1 EEF1B2 EEF1D EEF1E1 EEF2 EFCAB10 EFCAB3 EFHD2 EGLN1 EGR1 EHBP1L1 EIF1 EIF3A EIF3B EIF4E3 EIF4EBP1 EIF5A EIF5B EIF6 ELF2 ELK3 ELOB ELOC EMP3 ENTPD1 ENY2 EP300 EPRS1 EPSTI1 ERAP2 ERCC1 ERGIC1 ESD ESRRA EVI2A EXOC1 EXOSC3 EXOSC6 F8A1 FABP5 FAM174C FAM32A FAR1 FBXL15 FBXW5 FBXW7 FCER1G FCGR1A FCGR2A FCGR2C FCGR3A FCGRT FGL2 FIP1L1 FKBP15 FKBP1A FKBP2 FKBP8 FLII FLNA FLOT1 FLOT2 FMNL1 FNIP1 FOLR3 FOS FOSB FPR2 FRAT2 FSAF1 FTH1 FTL FUT4 FXYD5 FYB1 G0S2 GAB2 GABARAP GABARAPL2 GADD45B GALNT1 GAPT GAREM1 GAS7 GASK1B GATAD1 GBP1 GBP2 GBP3 GBP4 GBP5 GCA GCDH GCH1 GDI2 GEMIN7 GET3 GGTA1 GIGYF2 GIMAP1 GIMAP2 GIMAP4 GIMAP6 GIMAP7 GIMAP8 GLIPR1 GLRX GLUL GM2A GNAI2 GNAS GNB1 GNB2 GNG5 GNS GOSR2 GPI GPN3 GPR65 GPX1 GRB14 GRINA GRN GSK3A GSTO1 GSTP1 GTF2H5 H1-0 H1-10 H1-2 H1-3 H1-4 H2AC20 H2AC6 H2AJ H2AZ1 H2AZ2 H3-3A H3-3B H3-5 H4C3 HBA2 HBB HBEGF HBP1 HCLS1 HCST HERC3 HERPUD1 HES1 HES4 HEXA HEXD HIGD1A HIGD2A HINT2 HK3 HLA-A HLA-B HLA-DMA HLA-DPA1 HLA-DQA1 HLA-DQA2 HLA-DQB1 HLA-DRA HLA-DRB1 HLA-DRB5 HLA-E HMG20B HMGB1 HMGB2 HMGN2 HMGN4 HNRNPA0 HNRNPA1 HNRNPA1L3 HNRNPA3 HNRNPAB HNRNPDL HNRNPF HNRNPM HNRNPUL2 HOOK2 HOOK3 HSD17B11 HSP90AA1 HSP90AB1 HSPA1A HSPA4 HSPA5 HSPA6 HSPA8 HSPB1 HSPD1 HSPE1 HSPH1 ICAM3 ID1 ID2 IDH1 IDH3B IDS IER2 IER3IP1 IER5 IFI16 IFI27L2 IFI30 IFI35 IFI44 IFI44L IFI6 IFIH1 IFIT1 IFIT2 IFIT3 IFITM3 IFNAR1 IFNAR2 IGSF6 IL17RA IL1B IL1RN IL2RG IL6R IL6ST ILRUN IMPDH1 ING1 IPCEF1 IPO7 IQGAP1 IRAK4 IRF1 IRF2 IRF2BP2 IRS2 ISY1 ITGA4 ITGB2 ITPR2 ITPRID2 ITPRIPL2 JAK2 JCHAIN JDP2 JTB JUN JUNB JUND KARS1 KCNAB2 KCNE3 KCNJ2 KCNMB3 KCTD12 KDELR2 KDM5B KIAA0040 KIAA2013 KLF10 KLF11 KLF13 KLF3 KLF4 KLF6 KLF9 KMT2A KMT2C KPNA6 KPNB1 KRIT1 KXD1 LAIR1 LAMTOR1 LAMTOR3 LAP3 LAPTM5 LARP7 LARS1 LCP1 LDHB LEPROT LFNG LGALS3 LGALS8 LGALS9 LIMD2 LIMK2 LIN7C LIPA LMAN2 LMNB1 LNPEP LPAR6 LRPAP1 LRRC28 LRRC57 LRRC8C LRRK2 LSAMP LSM6 LSM7 LSP1 LTA4H LTAP1 LTN1 LTV1 LUC7L3 LY75 LY96 LYSET LYSMD2 LYST LYZ MACF1 MACROH2A1 MAMDC2 MANBA MAP1LC3B2 MAP3K3 MAP3K7CL MAP3K8 MAP7D1 MAPK1IP1L MARCHF1 MARCHF2 MARCHF6 MARCHF7 MARS1 MAT2A MAT2B MAZ MBP MCEMP1 MCL1 MCMBP MCUB MDH1 ME2 MECOM MED15 MED30 MEF2D METRNL METTL23 MGAT4A MGST2 MIA2 MICOS10 MICOS13 MICU1 MIDN MIF MITD1 MKLN1 MKRN1 MMP24OS MMP25 MNDA MOB1A MON1B MORC3 MORF4L2 MOSPD2 MPEG1 MRFAP1 MRM2 MRPL12 MRPL18 MRPL20 MRPL33 MRPL43 MRPL51 MRPL52 MRPL55 MRPS18C MRPS6 MRTFA MS4A6A MS4A7 MSL3 MSN MSRB1 MT-ATP6 MT-ATP8 MT-CO1 MT-CO2 MT-CO3 MT-CYB MT-ND1 MT-ND2 MT-ND4 MT-ND4L MT1X MT2A MTHFD2 MTLN MTMR14 MTPN MXD1 MXD4 MYADM MYCBP MYCBP2 MYL12B MYO1F MYOF N4BP2L2 NAA10 NAA60 NAAA NABP1 NACA NACA2 NAGK NAMPT NAP1L1 NAPA NAPEPLD NAPRT NARS1 NASP NBEAL1 NBPF19 NBR1 NCBP2AS2 NCF1 NCF4 NCKAP1L NCOA4 NCOA7 NCOR1 NCOR2 NDUFA11 NDUFA13 NDUFA9 NDUFAB1 NDUFB1 NDUFB10 NDUFB3 NDUFB8 NDUFC2 NDUFS6 NDUFV1 NECAP1 NEDD8 NEDD9 NEK10 NEXN NFE2 NFIL3 NFKBIA NHERF1 NIBAN1 NIFK NINJ1 NIPBL NIPSNAP2 NME1 NMI NOL8 NOP53 NR1H2 NR4A1 NR4A2 NRBF2 NRG1 NRGN NRIP1 NRROS NSA2 NSMCE3 NUAK2 NUB1 NUDC NUP214 NUP42 NUP58 NUP62 NXT1 OAS1 OAS2 OAZ1 OGA OGFRL1 OLIG1 OOEP ORAI1 ORAI3 ORMDL2 OSBPL11 OSCAR OSER1 OSGIN2 OTUD1 OTULINL P2RX1 P2RX7 P2RY13 PA2G4 PABPC3 PACS1 PAIP2 PAK1 PAK2 PAN3 PANK2 PARL PARP14 PARP4 PARP9 PCBP1 PCBP2 PCIF1 PCOLCE2 PCYT1A PDCD10 PDCD6 PDCD6IP PDE4B PDLIM2 PELI1 PER1 PET100 PFKFB3 PFN1 PGAM1 PGP PHACTR2 PHF3 PHPT1 PHYKPL PID1 PIGBOS1 PIGS PIK3AP1 PILRA PIM3 PITPNC1 PKM PLAAT3 PLAAT4 PLAC8 PLAUR PLD4 PLEK PLEKHA2 PLEKHA7 PLEKHO2 PLIN2 PLK3 PLXND1 PMF1 PNKD POLB POLR1F POLR1H POLR2B POLR2E POLR2L POMP POR PPA1 PPIA PPM1B PPP1CA PPP1CB PPP1R10 PPP1R14B PPP1R15A PPP2CA PPP2R2D PPP3R1 PPP4C PPP4R3B PRDX1 PRDX2 PRELID1 PREX1 PRKACA PRKAR1A PRKRIP1 PROK2 PRP4K PRR13 PRRC2C PRRG4 PRXL2C PSAP PSENEN PSMA1 PSMA2 PSMA3 PSMA4 PSMA5 PSMA7 PSMB2 PSMB3 PSMB5 PSMB6 PSMB8 PSMB9 PSMC6 PSMD4 PSME1 PSME3IP1 PSTPIP2 PTBP3 PTEN PTGES2 PTGES3 PTMA PTP4A1 PTP4A2 PTPRC PTS PTTG1IP PUF60 PXN PYCR2 QARS1 QPCT R3HDM4 RAB10 RAB1B RAB31 RAB3D RAB5C RAB5IF RABAC1 RACK1 RAD21 RAD23A RAN RANBP2 RAP1A RARS1 RASAL2 RASGEF1B RASSF4 RBFOX2 RBIS RBM12 RBM25 RBM26 RBM27 RBM3 RBM39 RBM7 RBPJ RBX1 RDH11 RECQL REEP5 RELA RELCH RELL1 REPIN1 RESF1 REX1BD RGS18 RGS2 RIF1 RIGI RILPL2 RIN3 RIOK3 RIPOR2 RLF RLIM RNASE2 RNASEH2C RNASET2 RNF125 RNF130 RNF144B RNF149 RNF166 RNF181 RNF213 RNF7 RNPEP RNPS1 RO60 ROCK1 ROGDI ROMO1 RPL11 RPL12 RPL13A RPL15 RPL19 RPL21 RPL22 RPL23 RPL24 RPL26 RPL27 RPL27A RPL28 RPL29 RPL3 RPL30 RPL31 RPL32 RPL34 RPL35A RPL37 RPL37A RPL38 RPL39 RPL5 RPL6 RPL7 RPL7A RPL7L1 RPL9 RPLP2 RPS10 RPS11 RPS12 RPS13 RPS14 RPS15 RPS15A RPS16 RPS17 RPS18 RPS2 RPS20 RPS21 RPS23 RPS24 RPS25 RPS26 RPS27A RPS27L RPS28 RPS29 RPS3 RPS3A RPS4X RPS4Y1 RPS5 RPS6KB1 RPS7 RPS8 RPSA RSAD2 RSL1D1 RTF2 RUNX3 S100A10 S100A11 S100A12 S100A4 S100A6 S100A8 S100A9 S1PR3 SACM1L SAMD4A SAMD9 SAMD9L SAMHD1 SAMSN1 SARAF SARS1 SATB1 SBDS SBF2 SCAF11 SCAMP3 SCARB2 SCIMP SCLT1 SCO2 SDCCAG8 SDF4 SDHA SDHAF2 SDHD SEC11A SEC61B SECTM1 SELENOF SELENOH SELENOK SELL SEM1 SEMA4A SENP7 SEPHS2 SEPTIN2 SEPTIN6 SEPTIN7 SEPTIN9 SERINC1 SERPINA1 SERPINB9 SERPING1 SERTAD3 SET SETX SF3B1 SF3B2 SF3B4 SH2D3C SH3BGRL3 SH3BP1 SHC1 SHFL SHKBP1 SHLD2 SHTN1 SIGLEC10 SIPA1 SIRAL2 SIRPB1 SIRT2 SKAP2 SLA SLAMF7 SLC11A1 SLC24A4 SLC25A3 SLC25A5 SLC25A6 SLC27A4 SLC2A3 SLC2A6 SLC30A1 SLC35E1 SLC35F1 SLC35F6 SLC39A1 SLC3A2 SLC43A2 SLC43A3 SLC44A2 SLC66A2 SLC66A3 SLCO3A1 SLFN11 SLFN12 SLFN5 SLIRP SLK SLU7 SMAP2 SMARCC2 SMC3 SMCO4 SMG1 SMIM15 SMIM26 SMIM30 SMIM7 SMU1 SNAP23 SNRNP27 SNRPD3 SNRPE SNRPF SNRPG SNX10 SNX20 SNX27 SOD2 SORT1 SOX4 SP1 SPATA13 SPCS2 SPECC1 SPG11 SPI1 SPINT2 SPN SPOPL SPTSSA SQOR SRP54 SRPK2 SRSF1 SRSF3 SRSF6 SRSF7 SSB SSBP1 SSBP4 SSH2 SSR3 ST3GAL5 STAG1 STAG2 STAT1 STAT2 STEAP1B STEAP4 STING1 STIP1 STK10 STK17B STK38 STOM STRAP STUB1 STX10 STX11 STX16 SUCLG1 SUMO2 SUMO3 SUPT16H SUPT4H1 SUPT5H SYAP1 SYNCRIP SYNE3 SYNGR2 SYNRG SYS1 TAF15 TAF7 TAF9 TAGLN2 TALDO1 TAOK1 TAP1 TAP2 TARDBP TARS1 TASOR TASOR2 TBC1D10C TBXAS1 TCF25 TCIRG1 TENT2 TENT4B TENT5A TEP1 TEX14 TEX261 TFEC TGFB1 TGFBI TGIF2 THAP5 THEMIS2 THOC2 THOC7 TIA1 TIFA TIGAR TIMM8B TIMMDC1 TINCR TIPE2 TK2 TKT TLE5 TLR1 TLR4 TLR6 TLR7 TLR8 TMA7 TMBIM4 TMBIM6 TMCO1 TMED10 TMED7 TMEM131 TMEM141 TMEM14B TMEM160 TMEM167A TMEM170A TMEM176A TMEM176B TMEM205 TMEM208 TMEM256 TMEM33 TMEM43 TMEM60 TMEM71 TMEM91 TMOD3 TMPO TMSB10 TMSB4X TMT1A TMX2 TNFAIP3 TNFAIP8 TNFRSF1A TNFRSF1B TNFSF10 TNFSF12 TNFSF13B TOB1 TOM1 TOP1 TOP2B TPGS1 TPI1 TPM3 TPM4 TPP1 TPT1 TRABD TRABD2A TRAF7 TRAPPC1 TRAPPC6A TREM1 TRIM21 TRIM22 TRIM38 TRIM56 TRIM69 TRIM8 TRIP12 TRPC4AP TSC22D3 TSNAX TSPYL2 TSTD1 TTC14 TUBA4A TUBB TUBB4B TUFM TUT4 TUT7 TWF2 TXNDC12 TXNDC17 TXNIP TXNRD1 TYMP UBA52 UBALD2 UBE2D3 UBE2E2 UBE2E3 UBE2F UBE2L6 UBE2N UBE2R2 UBE2S UBE2W UBE3C UBL5 UCHL3 UIMC1 UNC119 UQCR11 UQCRB UQCRFS1 UQCRH UQCRHL USF2 USO1 USP1 USP10 USP16 USP8 UTP11 UTP3 UTP6 UXT VAMP2 VAMP3 VAMP5 VAMP8 VBP1 VCAN VCL VCPIP1 VDAC1 VDAC2 VEGFA VKORC1 VMA12 VOPP1 VPS13C VPS35 VPS37B VPS4B VSIR WARS1 WASHC4 WBP11 WDFY1 WDPCP WDR11 WDR45 WDR45B WDR83OS WNK1 WSB1 XAF1 XBP1 XPO1 XPO6 XRN1 YARS1 YBX1 YBX3 YIF1B YIPF4 YPEL3 YWHAG YWHAQ YY1 ZBED1 ZBED11 ZC3H13 ZDHHC1 ZEB2 ZFP36 ZFP36L1 ZFP91 ZHX1 ZKSCAN1 ZMAT2 ZMYM4 ZMYM6 ZNF106 ZNF217 ZNF281 ZNF350 ZNF37A ZNF467 ZNF511 ZNF581 ZNF652 ZNF655 ZNF770 ZNF90 ZNRD2 ZRSR2 ZXDC ZYX
